Source: Rummagene, which extracts columns of genes from supplementary tables. Genes are given as human symbols even where the study used another organism, and not in the table's order.

Genes (723): PLPP2, SPARC, CPA3, RERGL, OLFML3, CCDC80, TIMP1, C6orf132, LTBP2, FHL1, TMEM38B, MYO1D, ALPL, JAG1, RNF180, HPGDS, SFRP4, DPT, COL13A1, GGACT, ARMCX6, SP5, SATB1, FBLN5, TNFRSF25, SRGAP1, IGFBP7, SYTL2, NTF3, SERPINE2, GPX8, NCKAP5, SMAD9, DACT3, CTHRC1, SEMA3G, FNDC1, IGSF21, COL5A2, C1orf116, RNF125, MAGED4B, CCL21, ANXA3, PIR, EHF, CCDC3, PRR5-ARHGAP8, TMEM54, RNF112, CCDC71L, SSPN, ARHGEF17, AOC3, THBD, MAP1B, INSYN1, DLG3, FSTL3, MAPK10, PMEPA1, TGFB3, KRT7, NXN, ADD3, SAMD11, UGDH, PCDH17, MXRA8, SLC45A3, VIM, ARHGAP44, HYAL3, FAM241B, KCNS3, ANXA13, PRSS22, SFRP5, CYBRD1, NEXN, SLC16A9, ATP1B2, GPR20, TCEAL3, SPEG, ANTXR1, TENM2, DSE, FGFR2, IRAG1, TMEM98, DYNC2H1, PAMR1, SGIP1, GSTM5, COL4A2, PHLDB1, S100A14, SOX9, ARHGEF25, FLNA, HTR2B, ARHGEF3, TSHZ3, AEBP1, ELK1, MEGF6, MBOAT2, CCNB3, MAMLD1, SLC19A1, SPMIP6, SMOC2, FUT4, WFDC1, CYP17A1, FBLN1, SPARCL1, HEYL, TMEM121, ADGRG1, SLC12A2, LEFTY1, STIMATE, TSPAN11, TCF21, FBXL2, CCL17, IL33, CHST4, RAB3D, SCN4B, GPRC5B, FZD7, PRDM6, OLFM1, CCN2, GPBAR1, THBS1, KRABD3, PCDHA11, HDC, IGFBP3, CPXM2, C1QTNF2, ADGRA2, CDKN1C, ARG2, JAM3, USP51, MGP, APOOL, CAPN6, WFDC2, MAP6, NRXN3, AKT3, LTC4S, ANKRD37, ZNF135, TMSB15B, VSIG2, ZNF334, SELENOW, PROCR, STING1, CLEC11A, HOXB2, TPSAB1, ARMCX2, KCNIP3, FMO2, PTPN13, EDNRA, DSG2, MOXD1, COL4A4, ZNF256, PNMA8A, FKBP10, CTTNBP2, TRPV6, NYNRIN, DCLK2, GPRIN2, ID1, EPPK1, TGFB2, COL12A1, TACSTD2, MARVELD1, PRELP, TMCC1, PELI2, FMOD, TMEM204, TRPC1, CKMT2, DACT1, FHIT, COL14A1, NEK10, MAP1A, TSPAN8, SYT13, KCNK17, OSBPL5, BDKRB2, MS4A2, RECK, SGCA, TUSC3, COL16A1, RNF150, ANKRD18A, LGR6, CCN1, MIX23, CPZ, FBN1, SUSD2, CCL2, RAB34, LAMC3, C11orf96, SMCO3, EPCAM, GADD45G, CH25H, ANO7, NALF1, CNRIP1, LRATD1, STEAP4, RUNX1T1, ADAMTS5, EFNB3, CRIP3, LOC728743, RBMS3, F13A1, RCAN2, PTGIS, IGFBP5, GXYLT2, GEM, COL6A1, RAB25, GLI1, FAM171A1, FHL2, CBFA2T3, ITIH5, TOR4A, SLC5A1, CSGALNACT1, GPR162, COL1A2, LTBP1, ZNF502, NR2F1, SLC4A3, LRRC32, LHX6, CRYAB, LUM, LOXL1, LARP6, MFAP4, SNX7, SALL4, CCDC74B, ACTA2, SOBP, GPC4, DPYSL3, SLC1A7, EFEMP1, WHRN, SEZ6L2, LHFPL6, GPRASP1, TRO, TAGLN, NRTN, CAND2, BMP5, TIGD3, MANEAL, TCEAL8, CACNA1C, KCNE4, VWF, ADAMTS2, SLCO2A1, CNN1, C19orf33, CHRDL1, FBLN2, TPM2, DCN, HOXA2, GATA5, CD248, SLIT2, ARMCX3, TMEM200A, PLA2G5, IRAK1BP1, EPHB3, PLPPR1, P4HA3, FAM107A, CDC42EP3, LMCD1, ITGB4, LRRC70, TNFSF14, MALL, TESC, C7, MMP7, TNFRSF11B, PLCE1, COL5A1, BMX, NDN, C6orf141, MYL9, IFT57, DZIP1, KLHL3, MYH11, NME5, ENDOD1, COL8A2, FA2H, VTCN1, RERG, SFXN3, SHISA3, ENC1, ISLR, TEK, HAND2, ST14, GJA4, EDA, COL3A1, SAMD5, NHS, SLC24A3, HTRA3, ID4, CIART, NID2, TCIM, TIMP3, EDNRB, ANO3, C1QTNF1, WNT4, PIWIL4, PLPP7, LDHB, STMN2, CHRDL2, AIF1L, LTBP4, HMGCLL1, STON1, GCK, GRK3, PPP1R9A, SH3YL1, HSPA4L, NPNT, TMEM125, KIF26A, SRPX2, P3H2, S100A13, COL4A3, PTGER1, PWWP3B, DDX43, APOA4, ZNF439, VCAN, SSBP2, MICALL2, PDLIM3, PLCXD3, EPS8L1, ATP1A2, PDGFA, SCGB3A1, HEPH, ROR1, ALKAL2, PCOLCE, UNC5B, VGLL3, CHSY3, CCDC8, GLT8D2, MMP23B, PCDH9, EPB41L1, CDH15, LCA5, CCL19, SMIM10, PCSK5, SPACA6, SCTR, MAGEL2, NMUR1, DES, SLFN11, CCN5, COL1A1, PDP1, SULF1, GSTM4, FRZB, TBX2, COL10A1, ZNF521, TCEAL6, LDAF1, COX7A1, GLI3, ECSCR, BICC1, RAPGEF5, RASEF, GUCY1A1, COL6A2, LRRC4C, PDGFRA, ISYNA1, PGM5, SPART, LGI4, CCDC102B, MAGED1, TCEAL9, ARNT2, GUCY1B1, FAM43B, DIO3, PARM1, APCDD1, FXYD6, MYBPH, CFTR, BEX2, BEND5, PLEKHG4, TWIST2, IL34, SPINT2, CXCL6, SALL2, TOX2, TMC4, COL8A1, EFEMP2, ART4, DNAJC18, HMGCS1, SCARA5, ADCY3, ZNF853, RASGRP2, CAV1, GALNT16, PMP22, GSTM3, MMRN1, DBN1, ZDBF2, CLIC6, MSRB3, RRAD, ADRA2A, RASL11B, PTGDS, F3, PROM1, DNAH2, VEGFC, HOXB5, GLS, ATP10A, BEAN1, MT3, JAM2, SMARCD3, NEURL1B, FAT4, CLDN10, SCRG1, IGFBP6, NBEA, SDCBP2, AQP1, FOXRED2, CCN4, LAMC2, PLAT, GGT5, JAG2, MEF2C, GLIS3, CHN2, DAAM2, MDFI, ANGPTL2, INMT, FCER1A, GBA1, SV2B, TNN, ITGBL1, GASK1A, ANGPT1, PPP1R14A, BHLHE22, ABCD1, MXRA5, ANXA8L1, P3H3, AKR1C1, KIT, FKBP1B, IL3RA, UST, THBS2, SPON1, ENPP5, NGFR, SELP, RGS5, LAMB1, C1QTNF5, NPTX2, SLC5A6, GSN, FHOD3, BICDL2, IGFN1, KLHL29, CTNND2, LRRC17, HOXA4, F2R, C1QTNF7, CCDC9B, ZSCAN18, DDR2, C14orf132, S100A6, CRLF1, RPP25, PRICKLE1, C9orf43, HDAC7, TUB, UCHL1, BEGAIN, PDE1A, ANK3, DEFB1, PCDH18, FSTL1, ITGA3, TFF3, GPX7, EMP1, TSPYL5, TTYH1, LXN, ULK2, CXXC4, HSPA2, TCF4, ARSJ, RHOBTB1, ZFPM2, SLC25A33, PDGFRB, PRSS23, SOD3, KRT23, KLF8, APP, RGS11, SERP2, ARMCX1, RND2, FZD8, ADIRF, MYOF, LZTS1, HSPB8, MXRA7, POLD2, HSPB2, FAP, MEX3B, PLAU, FAM228A, SOX4, ECRG4, LOXL2, NFASC, MACROH2A2, OGN, LRRN3, HNF1B, FOXF1, FLRT2, CHST3, COL4A1, SEMA5A, TPPP3, KRT19, TMEM132A, CTSG, PRICKLE2, SCD5, ELAPOR2, ITGA11, EFCC1, CCDC146, ALPK2, TGFB1I1, ASPN, LAMA2, TUBB3, DOK6, PKDCC, PPP1R15B, ASPHD1, PTN, CTSK, PTGIR, RHEX, QSOX1, LHX2, ADGRB3, FILIP1, PDGFD, PLAC9, EVC, PLPP4, DKK3, EFS, MAGEH1, SGCB, FLVCR2, CRIPTO, ITGA9, FILIP1L, LOXL4, LRRC61, HDGFL3, EMILIN1, OVOL2, RND3, ESPNL, ADAMTS1, HGF, SGCD, YBX3, ASPSCR1, RSPH1, ITM2C, MFAP2, CILP, KCNJ16, CLEC10A, CLDN7, MMP2, PRR15L, SEMA6D, GFPT2, SNAI1, RTL6, SRPX, TRABD2A, SULT1B1, DUSP26, TCEAL5, COLEC11, GAS1, FUT1, RPRML, SLCO3A1, DMKN, BEX3, LAD1, RAI2, HES6, MAGI2, CALHM2, MST1R, KRABD1, PI16, CDH11, ZSWIM5, GSTM1, ZNF415, NES, SPINT1, ADAMTSL2, CYB5R2, SULF2, BGN, SFRP1, MRC1
Column: JCTH-9-022-s002.xlsx-CEMITool-M4
Caption: as GS, MM and K.in23 of each module in different growth states were computed (**Supplementary Table 2**)  Summary of WGCNA and CEMITool analysis  Click here for additional data file

Genes (336): CCNB1, BRCA1, KNTC1, UHRF1, SMC4, PSRC1, SERPINI1, CCL14, TFRC, POLQ, ASIC1, ITPKA, NCAPG, LAPTM4B, ESF1, SMPD3, SPC24, NT5DC2, FUT5, LRRC19, HELLS, VSTM2L, NCAPH, FLVCR1, TKT, UBE2S, MYBL2, LRRK2, KCNE5, CA2, S100P, EZH2, HJURP, MID1IP1, MAN1C1, DSCC1, CENPE, LCN2, PHOSPHO2-KLHL23, CBX8, PALM2AKAP2, POC1A, RETREG1, CDCA3, CDKN3, CDK1, TOP2A, KCND3, MYB, BUB1B, AFP, PYROXD2, WEE1, GNB5, RAD51AP1, SFTPD, APOBEC3B, BOLA2B, MELK, SGO2, NUSAP1, PAGE2, GMPR, GALNT15, FIRRM, PDE7B, MTHFD1L, CTSV, SELE, ACE2, WNT11, KIF4A, EME1, MYO1A, CELSR3, BLM, RAPH1, MCM6, CHML, MAGEA12, RAD51, SRXN1, SMYD3, BDH2, ETV4, FIGNL1, TMEM100, BFSP1, GPR35, SPINK1, TEDC2, MMP1, SQLE, PTTG2, LTO1, AKR1B1, ADRA1B, PLXNC1, PAGE5, HMGB2, SLC35G2, BOP1, VMP1, GABARAPL1, ACSL4, GPC3, C1R, CEP55, HEY1, MAST4, KCNN2, VCX2, CDKN2A, LAMB2, KBTBD11, BACH2, MEX3A, NPM3, BIRC5, E2F5, SULT1C2, PBK, FKBP11, SUSD3, VRK1, CDC6, NDC80, MAGEC1, TYMS, VCX, GTSE1, AGTR1, CIT, ATOH8, MCM4, UBE2T, ATAD2, CDH1, KIF2C, MAPK12, TACC3, ZNF737, NDRG1, RMI2, ASRGL1, TP53I3, SMC2, ARID3A, ADCY1, N4BP2L1, PKMYT1, TUFT1, TRAIP, INCENP, GDF10, MANF, HMMR, ASPH, OIP5, SACK1D, DTX4, HOGA1, HSD17B2, AURKB, TK1, KRT222, DRC10, WDHD1, ABCA9, ANO1, MND1, TUBE1, BCO2, PRC1, PLCB1, ASPA, DLGAP5, HMGB3, CLGN, KCNK5, RDM1, PIMREG, CDC45, MAFF, KIF23, RFC4, LYNX1, SEPTIN4, FANCA, RNFT2, CKS2, ESCO2, CENPH, CD81, NUF2, FAM149A, PDGFRL, STEAP1, ADAMTSL3, POU2AF3, ECT2, GINS2, SLC50A1, TTLL4, SPA17, CDT1, PPL, NCAPG2, MTFR2, KIF15, GAS2L3, SPINK5, FOXM1, TDRKH, NMB, NKD2, H2AX, KIF11, P3H4, RRAGD, NTAQ1, NIPA1, CHAF1B, ASPM, AKR1B10, APOLD1, CCNA2, MCM2, TRIB3, RACGAP1, MDK, FANCI, TPX2, ATP6V1C1, CDC7, ZNF681, CENPP, PEG10, CCNB2, AURKA, GDF15, MYOM2, LPL, BARD1, DHRS13, SPAG5, NREP, CDCA5, CENPF, ANGPTL1, CDC20, ARHGEF39, E2F7, E2F1, UCK2, VIL1, RAD54L, STARD4, TERT, DYNLRB2, PTTG1, INPP4A, RRS1, ATF3, SKA3, PSMC3IP, ZWINT, SMAD6, CENPU, UBE2C, TLCD1, GNA14, CDC25C, POLE2, MAD2L1, FANCE, ITGAD, GPIHBP1, CENPK, RRM2, KIFC1, TROAP, SLC39A10, GCNT3, JUN, CDKN2C, PVALB, DAPK2, DCLRE1B, VCX3A, TMOD1, SAPCD2, MAGEA6, PPP1R3C, PLK1, EXO1, CENPW, STEAP2, E2F2, FEN1, RPL22L1, RIBC2, SIGIRR, RBP1, CGREF1, TSPOAP1, RUMY4, CHEK1, BUB1, ARRDC4, ETS2, RECQL4, ADAMTS13, OAZ3, SYTL5, DPF3, DTL, CPAMD8, CKAP2, TMEM65, SPON2, SLC1A1, TMEM25, KLHL23, MPZL1, CENPM, PAFAH1B3, PSD3, IGF2BP3, CPED1, FAM167B, SPC25, KIF20A, STXBP6, CDCA8, DNAH14
Column: JCTH-9-022-s002.xlsx-CEMITool-M5
Caption: as GS, MM and K.in23 of each module in different growth states were computed (**Supplementary Table 2**)  Summary of WGCNA and CEMITool analysis  Click here for additional data file

Genes (132): FBXO15, PRRG2, CFAP251, CYP26A1, CCBE1, DLG5, CDH16, FCN1, PDE8B, NEB, DBH, HOXD9, HHIP, CLEC1B, FAM229B, CD5L, RSPO3, CLEC3B, AXL, TSLP, ERLN, VMO1, SACK1F, TRPV4, LY6E, TSPAN12, ITLN1, PTH1R, GSTO2, GDF2, CD209, CAVIN2, GPR143, TXNRD1, CRHBP, IL13RA2, MAPT, NHLRC4, KANK4, SDR42E1, ADGRE1, KDF1, ANGPTL6, DNASE1L3, LIFR, USF1, MAP3K8, NR4A2, B3GAT1, TFPI2, ST6GALNAC1, AMOTL1, LRAT, CXCL14, FEZ1, CCL23, CXCL12, CDHR2, BEX1, FES, TSPAN7, SMIM24, KRTCAP3, PDE2A, CFP, KAZN, CNTN3, CLTRN, SIGLEC11, EHD3, GPM6A, CLEC4M, OBSL1, CHST9, LILRB5, NPAS2, APLNR, LYVE1, DACH1, CHRM3, IDO2, TIMD4, RAMP3, LTK, SLC16A7, GUCA2B, NAPSA, ALLC, DIRAS3, TEKT4, CETP, COLEC10, SKAP1, OIT3, FCN2, DNAAF11, GALNT14, RFPL2, NPW, CAP2, CHST7, ECM1, GFRA2, PRKAR2B, NPY1R, SLC16A5, NXF3, EPO, PHGDH, VIPR1, FCN3, RFPL1, SNX27, ADRA2B, ANKRD55, NAT2, CLEC4G, MARCO, TCHH, PGC, IFITM10, TARBP1, SLC3A1, ELMO3, PLAC8, SERPINE1, OSBPL6, ENG, CLRN3, SLITRK6, STAB2, PPP1R1C
Column: JCTH-9-022-s002.xlsx-CEMITool-M6
Caption: as GS, MM and K.in23 of each module in different growth states were computed (**Supplementary Table 2**)  Summary of WGCNA and CEMITool analysis  Click here for additional data file

Genes (67): SEC24C, PARP6, PATJ, HDAC10, ZNF264, SETD1A, CDK5RAP1, NFRKB, DDX24, ZNF23, ILDR1, FAM219B, NFIX, ZNF638, MYO15B, ZNF500, RECQL5, PLCXD1, GOLGA6L10, MDN1, WDR27, ATXN7, MACF1, AFG3L2, RRBP1, DIP2A, KANSL2, CPT1B, STOX2, DOP1B, UBA6, PAQR6, NCOA3, TULP3, MFHAS1, PDXDC1, MCF2L, UBR4, PRKCZ, TMEM259, PPIF, SMN1, CRYBB2, UPF2, NANOG, H4C4, RTN4R, AVIL, PSAP, CAMK1D, FLNB, NBPF10, H4C2, CCNO, DUOXA2, CCDC18, CRACR2B, ANKK1, TCERG1, SIAE, CLN8, SETD5, VN1R1, CLSTN3, L3MBTL1, PNISR, ZBED11
Column: JCTH-9-022-s002.xlsx-CEMITool-M7
Caption: as GS, MM and K.in23 of each module in different growth states were computed (**Supplementary Table 2**)  Summary of WGCNA and CEMITool analysis  Click here for additional data file

Genes (63): NPBWR1, SHH, TLX2, ANKRD33B, UTF1, TAF6L, FOXB1, LHX1, ZNF418, B3GNT7, NKX2-8, TMEM175, C1QTNF4, RSRC2, C20orf141, SOX18, FAM219A, GRIN1, NYX, GPR25, C2CD4B, ARTN, SOX8, KISS1R, MYBPC2, TMEM191B, CTXN1, MSRA, KLF14, SPMIP8, ELFN1, MAFA, FBXL8, SNCB, CGB2, NEUROG3, CSNK1A1L, FGF3, GFRA4, SOX17, PRM3, OR5L2, CD79A, TTBK1, DMWD, SBK2, AVP, TOM1L2, RAVER1, SLC34A3, FOXC2, KRT81, ZFPM1, OPA3, FOXH1, ATAD3C, BEST4, PRR35, ZNF771, ADAT3, BHLHE23, GAST, ZFR2
Column: JCTH-9-022-s002.xlsx-CEMITool-M8
Caption: as GS, MM and K.in23 of each module in different growth states were computed (**Supplementary Table 2**)  Summary of WGCNA and CEMITool analysis  Click here for additional data file

Genes (58): H2BC13, H4C12, H3C7, NOTCH1, NUPR1, H4C11, H4C8, EPHA2, BBLN, H2BC17, MPHOSPH6, H3C10, ZNF404, H4C15, PXMP4, FGF21, H2AC20, H2AC17, H2AC7, SYNJ2, H1-3, H2BC12, H1-2, H2BC3, PLA2G1B, SLC33A2, H2AC21, NRL, H4C6, RABEPK, TMEM238, H2BC14, H2BC9, YBEY, H2AC19, SOAT2, CDH5, CCDC167, H1-4, TLE6, AQP3, MCHR1, ATP1A4, H4C9, H2AC8, B9D1, NDUFAF6, ANKRD65, DHRS2, HSP90B1, EIF4EBP1, EFNA4, DUSP23, H2AC25, DNPH1, B4GALNT1, NINJ2, DHDH
Column: JCTH-9-022-s002.xlsx-CEMITool-M9
Caption: as GS, MM and K.in23 of each module in different growth states were computed (**Supplementary Table 2**)  Summary of WGCNA and CEMITool analysis  Click here for additional data file

Genes (56): POU3F3, CADM3, RNF213, SYNGR4, C2CD4A, LCE1C, FBXL19, SLC5A2, CACNA1E, CFAP107, FAM47C, VWA5B2, ECHDC3, TRAPPC14, TBC1D10B, PRSS56, ANKDD1A, SLC7A5, KRTAP2-4, OR10H2, PTH2, CYB561D1, GLIS2, MTA1, ERN2, UCN2, NEUROG1, LCE3E, PTMS, EVX1, ZNF205, LCE1D, THEM5, LRP3, DOCK3, SCRT2, CTSZ, PRB3, CTRB2, FBRSL1, ZSCAN10, SLC22A23, HAGHL, LRP11, FAM131C, ERVV-2, SPSB4, SF3A2, RHBDL1, MMP17, ACBD4, PCSK1N, ZNF843, PZP, CREB3L1, NKX1-2
Column: JCTH-9-022-s002.xlsx-CEMITool-M10
Caption: as GS, MM and K.in23 of each module in different growth states were computed (**Supplementary Table 2**)  Summary of WGCNA and CEMITool analysis  Click here for additional data file

Genes (54): WDR72, AKAP7, LY9, PACSIN1, IGLL1, GABRB3, SH2D3A, MZB1, PIM2, GGTLC1, GREB1L, DERL3, POU2AF1, SLC25A36, LRRC36, JCHAIN, CD19, NRBP2, CCDC198, FCRL2, DUSP9, WNT10A, IL7R, GGTLC2, BSPRY, LOC102724197, FCRL5, CNTFR, PNOC, PDZD2, CD27, FAM3B, INHBB, PCOLCE2, MYH2, MEI1, KCTD14, DNALI1, ZP3, ADRA2C, AMPD1, TNFRSF17, SLC49A3, CYFIP2, PKP3, TTLL3, IGLL5, MYH13, KCNJ15, GGT1, ANKRD35, CPNE5, EDN2, SYTL1
Column: JCTH-9-022-s002.xlsx-CEMITool-M11
Caption: as GS, MM and K.in23 of each module in different growth states were computed (**Supplementary Table 2**)  Summary of WGCNA and CEMITool analysis  Click here for additional data file

Genes (43): PRKD1, USP18, HLA-F, IFI27, HSD17B14, RIGI, DDX60, RSAD2, IFI6, GAL3ST1, PLEK2, OAS1, BST2, NLRC5, EFHD1, OAS3, PSMB9, OASL, ETV7, TLR3, IFI44, HFE, IFI44L, STAT1, OAS2, KLHDC7B, IFIT2, XAF1, LRP4, EPSTI1, RTP4, MX1, IFIT1, IFIH1, HLA-A, ISG15, IFIT3, HERC5, HLA-B, SAMD9, HLA-G, TTC39B, HERC6
Column: JCTH-9-022-s002.xlsx-CEMITool-M12
Caption: as GS, MM and K.in23 of each module in different growth states were computed (**Supplementary Table 2**)  Summary of WGCNA and CEMITool analysis  Click here for additional data file

Genes (25): RANBP17, MT1X, MT2A, MT1F, DDX3Y, GPX3, MT1H, HAMP, MT1E, PAIP2B, PYCR1, NRG1, ZFY, MT1A, EIF1AY, RPS4Y1, DACT2, BMP6, KDM5D, RPS4Y2, MT1M, MT1G, TAL2, MT1B, CIBAR1
Column: JCTH-9-022-s002.xlsx-CEMITool-M13
Caption: as GS, MM and K.in23 of each module in different growth states were computed (**Supplementary Table 2**)  Summary of WGCNA and CEMITool analysis  Click here for additional data file

Genes (10): H2AX, CCNA2, NDC80, RFC4, RAD54L, CDCA8, KIF11, HJURP, NCAPH, CENPE
Column: JCTH-9-022.nxml--Top10_GS
Caption: the top 10 GS, K.in or MM genes, are shown in Fig. 3A and **Table 1**  Hub genes in the HCC rapid growth moduleCCNB1CDCA5PRC1CDK1EXO1DLGAP5CENPFBIRC5PTTG1NUF2

Genes (10): CDK1, CDCA8, CCNB1, PRC1, DLGAP5, CDCA5, PTTG1, CENPF, EXO1, BIRC5
Column: JCTH-9-022.nxml--Top10_K_in
Caption: the top 10 GS, K.in or MM genes, are shown in Fig. 3A and **Table 1**  Hub genes in the HCC rapid growth moduleCCNB1CDCA5PRC1CDK1EXO1DLGAP5CENPFBIRC5PTTG1NUF2

Genes (10): CDK1, DLGAP5, NUF2, BIRC5, EXO1, CENPF, PTTG1, CDCA5, CCNB1, PRC1
Column: JCTH-9-022.nxml--Top10_MM
Caption: the top 10 GS, K.in or MM genes, are shown in Fig. 3A and **Table 1**  Hub genes in the HCC rapid growth moduleCCNB1CDCA5PRC1CDK1EXO1DLGAP5CENPFBIRC5PTTG1NUF2

Paper: PMC7868698 (part 2 of 2)
